Gene lists read by software from the paper's tables and supplementary files (Rummagene). Names were converted to human gene symbols, whatever the organism studied; row order is not kept.

Genes (24): VPS13B, ABLIM3, WDFY3, ANTXR1, ANK2, ANKH, PHACTR1, CCDC3, SORCS2, BBX, SHANK2, COL8A1, TRERF1, SHROOM3, HRH1, EXOC4, HOXC13, GRIK4, MED13L, RHOJ, VSNL1, TMEM163, CDC42BPA, RALGPS1
Column: 41467_2020_18913_MOESM12_ESM.xlsx-Sheet1-Supplementary_Data_10_gRNA_sequences_of_candidate_tumor-promoting_genes_and_lncRNAs
Caption: Supplementary Data 10

Genes (23): RHOJ, GRIK4, TRERF1, CDC42BPA, ANK2, EXOC4, VPS13B, CCDC3, RALGPS1, SORCS2, ANTXR1, HOXC13, WDFY3, TMEM163, PHACTR1, ANKH, SHANK2, COL8A1, VSNL1, BBX, SHROOM3, HRH1, MED13L
Column: 41467_2020_18913_MOESM13_ESM.xlsx-Sheet1-Supplementary_Data_11_PCR_primers_in_Mutagenesis_assay
Caption: Supplementary Data 11

Genes (1485): MYL10, ATRNL1, ZNF181, ZNF678, ZNF491, TNN, MFGE8, SEL1L, POLR2C, NFASC, SNAP25, SIRT4, TKT, SLC4A5, ABI1, XYLT1, KMT5B, CYP4V2, PSMA3, PURB, PTPN11, STX3, LRRC18, KPNA1, CACHD1, CRISPLD1, CHD4, SEMA3C, CD226, NCF1, ALDH1L2, LZTR1, H4C7, ZBTB24, LEO1, SOS1, P2RY4, DYNC1LI2, LELP1, CALM1, KIT, FGFR2, NFATC3, ZNF625, MYOT, GAL, CCM2L, ZNF568, HLA-DRA, TDO2, DYRK2, RNF214, ZNF146, MCUR1, POLR2B, GALNT17, RPP14, EIF5A, DHX36, GRM1, CXXC5, GNG3, NSG2, GALNT16, TMEM38A, CPSF6, AMPD1, LRAT, PSMC5, PPT1, PTOV1, SCNN1B, ZNF302, DNAJC24, SF1, SNRPD3, UBE2QL1, EML5, GRM5, PDYN, CBLL1, CSGALNACT2, GGA2, OR4L1, MYD88, SPANXN2, CASZ1, KCNV1, NECTIN4, DOK5, EGFR, CC2D2A, GGTLC1, CCDC174, MANSC1, ETV6, CDC73, GMPPA, FOXK1, VPS50, ELMO1, SHISA3, MB21D2, KRTAP5-3, MYO9A, KRTAP20-2, RASGRP3, SPTA1, TCHP, RHBDL3, PER1, SORCS1, ZNF32, UGT8, TFDP1, NR4A2, FLT3, CBLN1, NICN1, ILKAP, ZNF33B, STXBP6, INPP4B, RND3, GRIK3, NALCN, FOXO1, TTC14, PCBP4, GJB3, ZNF442, LRP6, GRIN2A, SDC2, MAEL, TJP2, DENND4C, HSP90AB1, USP25, ANK2, ZNF81, PCDHA3, EZH2, NUTM2F, LETMD1, KCNC3, KCNA3, GH2, TENT5C, PSMD12, PDE1B, DYNC1I1, LIN9, RAC1, AMDHD1, TCF7, ZBTB37, PHOX2A, ADGRL2, HPSE2, INPP4A, CUL1, FBXO22, KLHL4, ZNF470, CLEC18C, ARHGEF33, CDH10, ZNF676, RBM15B, RIC8B, CKMT1A, ZNF492, GRXCR1, HERPUD2, RBL2, NRXN3, GPR107, ANKRD30A, PLK2, LACTB, CASC3, MYF5, HNRNPUL2, STAC, ZDHHC17, HGF, KLHL24, JPH1, CCDC60, PDK4, CNTNAP5, THRA, CLEC4C, MPRIP, SYNCRIP, SATB2, ZNF471, NUBP2, RIMS1, AKT1, PROS1, CPS1, MYH6, MAP2K6, COL12A1, COL21A1, GNG2, SEMG2, TOX, CRACR2A, RNF144A, PDE10A, IQCF2, FGFR3, ZBTB7C, ATP9A, STK32B, GNG13, C1QL3, TWF2, SIAH2, ZNF385B, MAP3K5, LCN2, PDE7B, ANKRD13D, RIMS3, FAM120B, CA10, DAAM1, MRTO4, SLC12A2, ERC2, DPP6, ZNF432, SNAP91, RBX1, ABCB5, METTL3, KIRREL1, CAPSL, OXCT2, EZH1, GRIA2, POU4F2, SLBP, MAP1A, RAB3IP, SMG8, SLC1A3, DLG2, SPACA3, DICER1, IQCB1, SLC30A4, ZIM3, TOP2B, CEACAM5, SMC1A, TPST2, SAMD14, RAB29, GNAS, HK2, DAO, CUL2, CDH2, SLC8A1, RSPO2, GK2, DENND11, NBPF9, CEP135, ADGRL3, KAT8, H3C2, BCLAF1, SGCG, ACADVL, GNG4, G3BP2, WNT11, NADK, NOTCH3, KCNQ5, NELL2, NBPF1, STARD7, ACADS, FBXL17, XPR1, TMEM106A, EPHB1, GCNA, GNA14, CCNJ, DSG4, ZNF528, MDGA1, EBF2, TNIK, BICD2, EIF1AX, ENOX1, ADGRB3, LHFPL1, CNOT1, OR5H1, KCNMB2, STXBP2, ZNF763, KIF20B, PAX1, KLHL17, GLYAT, ASH1L, BEND5, CBLN4, POLE, CFLAR, ATP9B, ACCS, EID3, ENOX2, RPS6KA5, PIK3R5, PPFIA2, PRSS35, SHISA9, PAX3, PGAP2, PITX1, SULT1C4, EIF4B, IGF2BP1, CDHR1, FJX1, ZNF732, MUC7, FUBP3, CPLX3, ESR1, SPACA1, PPP2R3B, KCNMB4, CDH4, SLC22A15, CALD1, HBS1L, CFAP36, IGSF1, RSRC1, ANXA6, EIF4ENIF1, NSFL1C, RNF141, PALM2AKAP2, GRID2, AFF2, HTRA3, CDKL3, GPR78, MECOM, CDH9, ZNF101, MYO3A, KLC2, USP12, DTX1, SOCS2, TXNRD1, TMPRSS11F, HPRT1, ZNF23, MUC20, BRAF, AARSD1, HDAC3, MAPK1, TCEA2, GORASP1, PDHA2, PMPCA, MRPS27, YWHAE, TNFRSF19, ZFP2, KRTAP6-2, PTPRF, PSMC4, AVPR1B, DPYD, H4C5, HPCAL4, CD5L, BAIAP2L1, RING1, DCX, MYH7, VDR, ASB5, GTF2E1, APLP2, AAGAB, FGB, OR9A2, VAV1, OR5I1, NIPA2, DCN, FLRT2, PLCG1, TMCC3, CTNND2, EXOC3L2, RGS7, EBP, ARL15, SEPTIN14, COMMD4, OR5M3, JUN, PAIP2B, HS3ST4, AKAP17A, BORCS8-MEF2B, PIK3CB, CDH7, RIDA, HAUS6, STXBP1, BCL2, PSMC3IP, FMNL3, CLDN10, PGM5, LRP12, MAP4K4, GTF2I, SHPRH, SPOCK1, HMCN1, GLRA2, GLP2R, DENND3, OSBPL1A, KRTAP4-5, RCC1L, GUCY1A2, ZNF423, SFMBT2, EBPL, OR5AC2, FNBP1L, NRP2, TMEM100, IKZF5, CNOT4, NDFIP1, SORD, KCTD18, TBC1D3, SRP72, FES, CHRDL1, COL5A1, NUF2, S100A8, NBPF10, ERBB3, LINGO2, OR6K3, MMP1, DRP2, COX5B, PRKCI, LGI1, PHIP, POTEG, MMP10, FAM180A, HTR1B, PCMTD1, ZBTB41, CERKL, TRIO, LPA, GEN1, ZMPSTE24, KCNQ3, BLZF1, ANGPTL5, CDH11, BUB3, ACSBG2, SMOC2, GPR141, ZFHX4, TLR9, RAB3GAP1, ATP6V0A4, RAG1, SPATA17, NAALADL2, ZNF665, BTN3A2, TLL2, MS4A8, PROX1, IFITM1, DCT, WDR17, SYNPO2L, ATG16L1, PRPH2, PDGFRA, MRTFA, HBEGF, ZNF485, FBXW8, COPB1, KRTAP12-4, STOML2, WWC3, ZNF57, ZNF521, RNF220, NBPF15, LIN28B, OARD1, TNRC6A, CSNK1G1, GAPVD1, KLHL14, CNRIP1, FRK, SMAP1, ITK, PTER, SMARCA2, ACKR1, WBP4, CACNA1E, SOX17, GJC3, MARCO, DIRAS2, PRPF40B, PLXNA4, RLBP1, COL4A1, DNAH7, NARS2, TRA2B, TUSC3, CDCA4, FGD6, PIK3R2, INHBA, SEC63, DGKI, JAZF1, PRKAG3, DNAJC9, MEF2C, CHCHD4, PSMD6, FBXW11, PLXNA2, NUFIP1, HLF, IRF2, SCAF8, SSBP2, ZNF561, GFAP, ZC3HC1, WIPI1, EPHA3, PIWIL1, EFNA4, PANK3, RAF1, GABRA1, CNPY1, PCDH1, PPP1R9A, PPM1E, TPK1, KRT84, GRIA1, DCC, GPC6, CAPN5, TMEM11, ZNF563, TNNI3K, OOEP, FOXE3, CEP128, JAKMIP1, MSH3, TXNL1, STN1, RCC1, CHRM2, ZNF266, OR2Z1, ZSWIM8, RRAS2, RNF148, CDH8, MRPL18, BCL2L11, KCMF1, DIAPH1, FGF19, MCM7, BZW2, HARS2, P2RY8, STXBP5, ARAP3, UGP2, SMARCD1, ZNF91, RGPD3, CXCL5, MYF6, SELP, NELL1, TDRD7, FN1, PHF20L1, GINS3, LMLN, SGSM1, DHX15, BCL6, CHSY3, MAPK8, MAP2K7, LAT2, AVL9, CHRD, SETDB1, KLHL5, ASAP1, SH2D1A, NPY1R, MARK3, IL17B, FHL3, CAPN2, NETO1, MR1, PTPDC1, HTR1E, NCAPH2, SEZ6L, TRPC5, HECW2, METTL14, CLEC4M, CACNA1D, IREB2, RTP1, PDGFD, PRAMEF11, ITSN1, MIB1, HPSE, MTOR, VMP1, KALRN, AQP2, ZNF674, PPP2CB, SLC49A4, CPA6, LYPLA1, TRIM48, SDK1, VNN1, CORO2B, ADAMTS9, OPRM1, PPP2R5C, PCDH18, NRF1, RXFP1, ZNF283, PDE4C, RPL39, UTP4, SLC51A, SFRP4, SLC5A8, LGALS3BP, OR4M2, MGAT5, EYA4, TMTC2, ITGB7, SEMA3A, MBOAT2, CHRNA4, VIM, BTAF1, CSNK1E, OXR1, SLC9A9, ZEB1, SCN3A, ACTR6, COL6A2, GRIA3, CD320, SLC35G3, ARVCF, ZNF836, ANKDD1A, ACER2, SIX1, PTPRA, SLK, UPF2, SPARC, MAPK8IP2, MED12, LANCL2, SHB, CFAP91, TRPC4, ZNF117, RAG2, HRAS, GTPBP1, LY6D, CCND3, GBP5, ZNF709, HTR1A, BRD1, GSK3A, ARF4, MORC4, PCCA, CNBD1, RGS22, SYT3, GFRA1, NUDT1, CASR, DHTKD1, ST6GAL2, PENK, ZNF208, HEPACAM, TM4SF1, TNKS, MT1G, ZNF488, RELN, BATF3, NRG3, KCNA10, ROBO2, ZNF326, ELOVL2, CD163, SPOCK3, ZIC1, FAM171B, SH3GL3, RYR2, PRIM2, CCAR2, JAM2, RUVBL1, SUPT6H, MEF2B, NEK2, PPP6C, HLCS, TBX22, CDH12, SPOPL, MRPL49, ZNF774, MYLK, UBL3, SPAM1, TCF4, IDH1, HNMT, PCDH9, TRPV4, NDST3, ZNF765, TUBA1B, BRSK1, AHCYL2, ZNF333, BHLHE23, YIPF4, OPN1LW, ITIH5, TBX18, TKTL2, EML3, LPAR1, DDI1, FRMD7, CXCR2, PLCH2, MAP7D2, KCNQ2, POLM, IGHMBP2, EPHA4, GABRA6, BMP5, HPS3, INTS3, ZNF844, B3GALT2, AP1G2, SBNO1, TARS1, FAM135B, ATXN2, POU4F3, ZNF160, AGAP2, PCDHB14, DMC1, ZNF454, C2CD2L, PRRX1, CDC16, LRP1B, FRG2B, CHD9, COL1A2, RRAD, U2AF1, DRC4, CLIC5, H2AC1, PUM2, TOGARAM1, ERAS, PKD2, POGZ, LAMB1, PLSCR4, ARB2A, GABRA2, SECISBP2L, PRICKLE1, OTUD4, GABRA5, COL11A1, TFAP2D, ASB11, CDCA7L, SLC4A4, PGS1, IDH2, HS3ST6, SCCPDH, KLHL9, SAMD3, NFIA, PDE6H, OR7D2, ADAMTS19, ZNF799, B3GALNT1, SYPL2, EPHA5, ABCA5, CSAD, TOR1A, SPO11, HMBOX1, REXO2, SNTG1, MAPK3, POLR2A, TRIM41, HESX1, CNGA2, CACNG3, LRRC47, ERBB2, B3GNT3, E2F1, SCUBE3, KCNJ5, ZNF559, HTR3B, DNAJB5, PAN3, KRT6B, LCE2D, PAK5, TECTB, UBQLN2, CEACAM3, CACNA1H, ZMYM5, ZNF845, ZNF721, ALK, MRPL47, RUNX1T1, ZNF430, KAT6A, PAPSS1, BCAS3, MAX, MRPL32, PXDN, ACBD3, ZDHHC6, NOL4, CDC42BPA, NYAP2, TNFSF14, RBM42, LPAR4, LRCH1, KLK15, PIK3CA, CUL3, SAP30, ATG4A, KLHDC10, FGG, CLYBL, SHANK1, CCT2, UBR5, ZNF823, AICDA, CACNA1C, RBM46, PAQR4, FUT3, ZNF697, SCN10A, KLK8, COL3A1, TIGD4, CARM1, SRC, IGF2R, KCNN2, ADAMTS2, DNAJB13, MRS2, LRCH2, ODF4, DNAH8, FAM184A, OR2K2, CAST, CIZ1, GDF11, GPATCH2, XPO1, OVOL2, POGLUT2, LHCGR, NTNG1, TMEM117, CTNNAL1, DNM3, ZNF367, GLT8D2, GABRA4, SBSPON, PLAAT1, MFF, CDH18, KRTAP1-3, BNC2, GOT2, ALDOC, REG1A, PPARD, KDM1B, ASTN1, CCDC171, MFAP5, STXBP5L, TM2D3, FBXO31, DHCR7, NRAS, CAPN3, DCHS1, NIPSNAP2, CACNB4, ZAP70, GOLGB1, POSTN, CHERP, TENM4, KRT13, RUNDC3A, ZNF583, PDHA1, GJA1, CPB1, EEF1B2, ABCB1, EFCAB6, CPLX4, GLRA1, SLC25A17, ZNF136, TES, ETNK2, CHIC2, TENT5D, CSMD3, MICU3, KRTAP5-7, NDUFA8, TAF4, RCOR2, KLK6, HHLA2, MYO1E, DMXL2, KIF21A, NAV3, NDUFS5, CASQ2, TNR, KRAS, CADPS, BRWD3, PREX2, TMEM151B, KIF1B, ZNF479, MSRB2, TUBB8, SHANK3, PLN, PLCL1, ATP12A, RFX2, WASL, VANGL2, MDGA2, CHST11, ETV1, ATP8B2, BMP3, CSH1, DIAPH2, NOP56, KCTD16, NUDT15, KIF13B, DOCK7, SF3B1, TUBA3C, ZFP14, AR, USP32, LCTL, RAB13, IFNA10, CLPS, CHST10, SIPA1L1, IL21, MAGI2, CCIN, BAMBI, SAXO2, AK8, PRDM13, GRK3, PLG, USP33, ZNF560, BICD1, CRIM1, CAMK1, MIPEP, ZBTB7A, PSMA7, RIMS2, HS3ST5, SPOP, ANO1, CHRNA3, SLAMF1, SOX5, ITM2C, EPHA7, SLC13A1, ASCC3, ADRA1B, COL7A1, CLCN1, GRIK1, ZPBP, TRIM23, XKR6, DNAJB9, ZFR, RBBP7, ABL1, CFAP44, TMTC3, COL22A1, ARHGAP19, MLEC, AMPH, IFT172, TRIM67, CNTN6, AHR, EFNA5, GABRR2, ARPP21, UBN2, LSM11, CHMP2A, KAT2B, TEKTL1, RASGRF2, ENAH, ANO4, CD84, POLDIP3, ZNF335, SOCS5, TMEM185A, ZNF878, SIX6, EIF2S2, SLC30A9, GXYLT1, ZNF780A, HCN2, MYCN, CERS3, SAMD1, ASB2, OTUD7A, KCND3, MTMR12, SUSD1, DSPP, IQCF3, KIF5A, CHRNB2, NT5C3A, ADAM9, CHRNE, KRTAP5-5, OLFM2, SEMA6C, SPDYE5, PCNX1, LCP1, MME, FBLN2, FZD6, DYRK1A, MYC, HLA-DQA2, RAB3C, PCDH19, PSTPIP1, IHO1, SCN5A, JCHAIN, MYEF2, RHOA, MMAA, ALDH8A1, HTR2C, RAP1B, FGFR1, POLE2, MAP3K13, PTPN3, TNFRSF10C, PRKAR1A, CLTCL1, MAP2K1, SLC5A9, ZFP91, ZKSCAN7, TGFA, KRTAP4-11, RCN3, CDC7, B4GALT6, CLVS2, CTNNB1, NEDD9, WDR7, IGFBP1, PTPRU, PRPF8, NNMT, CYB5R5, ONECUT2, XPOT, CCDC83, LDB2, TBR1, FBN2, BHMT, STK16, SPPL3, HCRTR2, SKAP2, OSBPL6, HOOK3, MYH2, PRKAA2, MLANA, KPNA4, CAPZA3, STAG1, GLRA3, PIKFYVE, NAPSA, MGAT4C, MCU, SPATS2, CRYBB1, TRPM7, LEMD3, MYO1D, QTRT2, RNPEPL1, SH3GLB2, ADGRB1, KLK2, RFX6, PON1, SMC4, JAKMIP2, PCSK9, RHOBTB1, VIRMA, CPXM2, PPP1R12B, TRPS1, CHL1, NENF, ERBB4, GSTO2, TIGD2, ADAMTS16, SDHA, ADAM29, PEX5L, HMG20A, ATP4A, ERCC3, CLIP3, ZNRF2, ABTB3, COL5A2, ZNF610, FAT4, DCAF11, BIRC6, ARHGEF1, ACOT6, CATSPERB, GABRB1, HHIP, PIK3R3, GATA2, PTN, KRT15, HS3ST2, IL36G, ZNF776, PTPRM, CAPRIN2, RSRC2, EYA2, CCDC61, LRP11, TAF1, ADPRH, PTPRS, ZNF600, KLF4, LRP10, TGFBI, DUSP14, NTN4, SLC26A3, ATP1A2, SOX6, CFHR4, MGST1, TBX15, TRPV5, GABRA3, ARHGAP12, ATP8A2, CSMD1, LRBA, RNF5, PDE3B, BNC1, TMTC1, VIT, PNOC, OTOP2, HECTD1, FOXG1, LNX2, TAF1L, NDUFS2, TALDO1, CACNB2, KCTD11, PSMG4, ITFG2, DCLK1, NCAM2, TMPRSS4, KRTAP3-3, MYH10, TCAF2, PCK1, SOX3, RNF2, RALYL, CASP14, STRIP2, CNTN5, EPHA6, CD1A, PPP2R1A, SH3BGRL2, GRID1, COL9A1, SHCBP1L, ZNF180, RIT1, GRK4, ANAPC1, ATAD1, ZNF263, GABRG1, ABCC9, ABHD13, TINAG, STIL, SLC25A13, SHQ1, PPIL1, ACSM2B, ATPSCKMT, STAT3, TNFSF12, DOK6, RPIA, OSTN, ONECUT1, OR1M1, TLL1, GFER, DKK2, PSPH, UVRAG, E2F7, FBN1, GNA15, SUPT16H, AGTPBP1, UNC13B, NMD3, KIF16B, CRYBB2, ACTA1, NFE2L2, RBM39, BDKRB1, GFI1B, YIPF1, AQP5, APPL2, PPT2, CCDC92, KRTAP19-1, H2BC18, ARHGAP29, KIF1A, RBPJL, IP6K1, KIF25, BLTP1, GPM6A, TSC22D2, SGPP2, GALNT7, GRXCR2, BCL7A, TRPC6, SETD4, OLFM3, DPYS, FEV, ARRDC3, GLRB, PTPRG, IL5RA, KRTAP4-7, CHD1, MLLT11, ATP5F1B, NRAP, PPM1H, SRL, NSMCE1, GABRP, LUM, FAM8A1, TMEM151A, PAIP1, TAFA1, COL14A1, EXOC1, WIPF1, INTS7, CMAS, ATP8A1, ATP1A4, NDUFA9, EPX, TEK, NOS1, BAZ2B, SAMSN1, GNA13, EYA1, NLE1, SRP19, SMO, PI3, RECQL, ZNF76, LMBRD2, KCNS2, ERO1B, DEFB114, KIF18A, TAS2R41, UGT3A1, OR52W1, JADE1, KCNIP2, PCBP1, CHRNA5, LRP2, TRIP13, POLR3B, MARVELD2, GABRG2, LY96, MYOZ2, KIF23, RASSF2
Column: 41467_2020_18913_MOESM10_ESM.xlsx-Sheet1-Supplementary_Data_8_Gene_name_of_TUSON_oncogenes_TUSON_tumor_suppressors_housekeeping_genes_and_KEGG_cancer_genes
Caption: Supplementary Data 8

Genes (1464): FGB, NOTCH1, RTL6, ZRANB2, ACVR1B, ALDOB, DEFB123, FASTKD4, MEN1, TAS2R50, TTK, MED17, BCKDHB, DDX3X, SUN1, RAD9B, H2AC7, MSL3, CGB5, ZMYM3, LRFN4, HOXD9, SRCAP, SMARCB1, MKI67, NEK4, CUL4B, ING5, STRN, HOMEZ, UPB1, TRIM59, PATJ, SRPX2, TEX26, ABL2, TLE6, TSLIG3A, ZNF800, PELI3, LEMD2, FANCM, DNAJC11, RIMS2, CCNQ, ZNF696, ABTB3, KBTBD4, SUPT6H, POLA2, ARAP2, ADAM23, DNAJC1, APC, SLC26A7, TBC1D1, MSH2, NRK, BCL6, BTBD7, TRIP6, MAP4K5, SPAG9, MED23, RBM27, MGAT5, EIF4ENIF1, SPRED1, FBXO3, FOXJ3, CDK12, IRF2BP2, FAM135A, PHF20L1, CDKN1A, GATA3, RNMT, AOAH, SERPINB11, ADAMTS20, NAA16, MALT1, CHRM3, SUCNR1, IGSF9, P3H3, ANKRD2, TMEM144, ZNF234, KDM5C, PCGF5, COL18A1, NOTCH2, SERPINI1, SPATA17, RBM46, CDKN2C, ASPHD1, MFRP, NONO, AP4E1, CTNNA1, TAFA1, CCDC38, DNAJC10, PPP1R3C, UTY, ARHGAP12, USP9Y, SEC13, COQ9, MAP7, PLEKHA7, CLGN, KANSL1L, DCT, LRRC28, MAGED2, HIPK1, OGA, LPAR2, RAI1, KMT2C, WBP4, OBSL1, SEMA3C, NR3C1, RPS6KB1, HNF1A, CEL, FBXW7, CTNND1, RTN3, CDKN2A, MAPK15, ZNF140, NDUFS7, ESCO1, STAG2, PEX1, MOG, SEC24D, ARHGEF25, KLHL15, CTCFL, DHX57, CACNB4, MEP1A, SLC16A1, CHD9, LONRF2, MYO1B, BRSK1, PHTF1, MYEF2, MLLT10, PTCH1, GINS1, EPS8L2, ADAMTS19, MANEA, R3HCC1L, FN1, GUSB, NRXN2, TBR1, RMDN3, MMP10, ANKRD12, AP4M1, VPS13C, AFF4, ASXL2, CNGA2, ATRX, NF1, MTO1, SF3B4, TNIK, DDO, MIS18BP1, COPG2, TLCD3B, PCNX1, CIC, KDR, BAX, EBF2, HMGXB4, WWC2, CTDNEP1, RFX5, MARK2, CCL2, LGR4, API5, CYBB, FAAH, ARPP21, SP3, SLC10A3, CHIT1, YWHAE, EIF3J, GOLIM4, MED1, LUC7L3, MTFR1L, ANXA10, TUT4, TMX1, DNER, KRTAP4-6, SPAG11A, EME1, IRF1, CRLS1, FSIP2, APPBP2, CDC73, RABGGTB, TCF12, ZNF226, SCAF4, RGS12, HTN1, PSTPIP1, NIPA2, RSRC1, SCAF11, ATF7IP, RBM15B, USP15, LMBRD2, NHERF1, CEP162, ZC3H13, HLA-B, CCDC171, ZC3H18, AAMP, PABPC3, ARHGAP20, GPR141, MAGEE2, SLC4A7, POGZ, INO80, TAFA2, NME5, MAP7D1, MYB, TMEM131, MDFIC, ABCF2, SLTM, TMCO2, CASK, PRDX1, ECD, GNPTAB, NOP58, SERPINA1, SECTM1, GBE1, PUS7, MGAT2, RPTN, ANKRD46, FCHO2, DST, KRTAP1-5, NEXN, SRFBP1, UGP2, DMWD, ABRAXAS1, RNF139, COL4A2, PLEKHG1, HNRNPDL, PCDH10, FNBP4, ZMYM5, RNF111, FBXL17, IGSF1, ASTE1, ODF1, WRNIP1, ZNF225, TMEM132C, CCDC18, SIK3, MTX1, NPM1, SYCP2, TBC1D10C, PLCB3, RANBP3L, CSDE1, MEDAG, DPPA4, MGAT4C, CBL, HPSE2, RASA2, BAG6, RALGAPA1, BRWD3, GPR88, C1QA, CHST7, ENTPD2, STXBP2, AADACL3, KIF1C, ARHGAP27, PBRM1, FAHD2B, UBE2D1, ALPL, NAA15, ATXN7L3, SMURF2, DNAJC16, ABCA5, ZMAT1, PTHLH, UBN2, TMCC2, THRAP3, E2F7, EXO5, CIMIP2B, MMUT, DIP2C, MBNL1, TRIM27, TTC14, PTPN3, XBP1, PLEKHA6, NRBP2, KANSL1, INPP4B, RBM47, HNRNPD, OTOP1, NAA25, MYBL1, ADGRL1, KIF20B, SCAF1, GGCT, ZCCHC14, RBM10, PEX2, F8, PRAMEF18, SOX21, TBL1XR1, ARAP3, USP26, TFAM, PPM1D, NUP98, INPPL1, SCRN3, CFAP36, FEZ2, ASXL1, MEF2B, ELL2, RHBDL3, DAZAP1, PPP6R1, ERP44, PLOD3, ZBTB20, MFSD8, TSC2, DNAJB13, NDUFA5, YIF1A, CASC3, DDX10, UNCX, CFAP70, DAD1, SLC9A1, MAGED1, POFUT4, NKX6-1, CNOT6, SPEN, NRP2, TMEM243, ABCB6, COPB2, MTHFD1L, KLRC2, PLA2G15, SOX9, LRPPRC, ATRNL1, STK11, ARHGAP33, WWC1, MRPL51, QSER1, ZPBP2, PGAP1, JUN, TNRC18, ARHGAP5, AFDN, A1BG, CACUL1, OTULINL, CCDC120, SPRED2, KCNT2, ARFGAP3, RPL22, ARHGAP35, FOXE3, ZNF318, CPB1, CD99L2, MED6, SLC6A14, DENND6A, WIPF3, CNOT3, KBTBD7, IWS1, ELOA, LPAR3, CLCN5, RIMS1, CCDC39, MAP3K6, ZNRF3, BCOR, MYO1A, PTPRK, RNF214, TDRD3, MCM7, IRF2, MAP3K12, CUL1, PARD3B, HYCC2, ERBIN, TRIP12, EEF1A1, HDAC2, BIN2, RUNX1, ACSL3, TSPYL2, NPRL2, RBL2, DACH1, LPCAT3, MRPL24, ZDHHC13, CYBRD1, RASA1, PPP2R2A, ZFP36L2, WNT1, NYX, CYP3A7, WBP1, PCTP, SPAG1, CCDC73, PRRC2C, PCSK6, JAK1, PTMA, COPS4, SLITRK4, KAT6A, CELF6, SERAC1, NEO1, TMCC1, SLC44A3, E2F5, FAM111B, RCOR1, ELL3, TREX1, ARID1B, FBXL19, TP53, DMXL2, ACSM3, ZNF146, EOMES, ITSN1, YLPM1, ZNF827, RBMXL1, PAX2, SEC63, GARIN1B, BTAF1, TEX11, CARMIL2, PHGDH, FBXL3, MIGA2, SPATA6, FN3KRP, FAM222B, STEAP1B, ETFRF1, KDM3A, SMAD7, EP300, SFMBT1, KIRREL1, CCL8, RBM5, HEPACAM2, RNF43, FAF1, CFI, UBXN2B, SH3PXD2A, NCOA2, ESRRG, TAF1B, BMF, NUCKS1, CR1, FAT1, TYRP1, ST8SIA6, CDC50A, PCNX3, TAB3, INO80E, GALR3, STRA8, ZDHHC14, YPEL2, DYNC1I1, NF2, PPP1R1B, CTH, TSG101, SLC39A7, BTG3, CDH1, NOTCH3, FLNA, UBE2T, CLASP2, SCAF8, IVNS1ABP, CSMD3, MXRA8, SAC3D1, SHANK1, RCC2, SLC4A4, MBD2, NCOR1, STK38, PIK3R1, TAOK1, KDM6A, INTS8, SLC9A9, KRTAP19-2, ZNF256, PAFAH1B2, PPFIA4, TMEM63A, ISOC2, RTF1, NFE2L3, ZNF608, IRF2BP1, WHR1, GPRASP1, CYB5R4, PHF6, KHDC4, CD1D, SLC12A6, CCDC15, CENPC, BLMH, KLF5, BCL10, ZNF451, NTN5, B2M, TENT2, QKI, PIGH, EPN2, CENPL, LANCL3, CYLD, NEUROD6, PPP1R35, MRPS31, PIM2, TEAD1, CNOT4, EPG5, SETDB2, CXCR3, TGIF1, EFCAB7, ZNF528, KCNIP2, ISY1, LIMCH1, HLA-DRB1, PIGB, STX7, ERO1B, GDPD3, FOXA2, GSE1, CYP4V2, ATR, BRCA1, HGF, KMT2B, PPP1R14A, KEAP1, VPS13A, SUFU, SLC71A2, BAZ2A, PRB3, MIDEAS, ZNF12, ESRP1, MRTFA, SLC48A1, PXK, CLOCK, CLEC2B, YEATS4, LARP4B, EXOC3L4, SSTR1, SAT1, B3GNT5, TULP4, GPATCH8, SMAD2, CCDC88A, DENND4A, AASDH, ARHGAP11A, COL11A1, MKRN1, BRCA2, ZNF568, EMG1, BRD7, PRDM5, GPS2, USP1, UBQLN1, IKZF2, EIF5A2, FGF9, PHACTR4, SCHIP1, STX5, SPEF2, LRBA, DNAJC6, KCNJ9, AJUBA, DEFB115, PYGO2, ICAM4, LCE5A, DDX60L, TMPO, MGA, HEATR3, NR6A1, EML5, LDB1, PARP2, AMER1, ELP5, ADNP, ZNF763, MRGPRF, BRCC3, ATP1B3, REPS1, ZBTB18, KCTD8, PIP4P2, TRIM13, SYTL2, TIGD4, TNRC6A, GPR137B, SPTY2D1, RAI14, POLR1C, E2F8, LNX2, STAU2, TINAG, PRDX3, CUL3, RXRG, RPP40, SLC16A4, ADAMTSL3, PGR, ZDHHC4, INTS13, MOAP1, LY75, TOR1AIP1, CCAR2, MIOX, PDS5B, GPR75, CEP128, DHX15, USP9X, CFP, RBMX, APEX1, SAMHD1, LUC7L2, RAD21, CUX1, DDX5, ALB, OCIAD2, TCF7L2, DEGS1, NEUROD2, ARID5B, AKIP1, NSD1, IRX3, FIBP, SENP8, PTN, KLHDC8B, COL9A2, PAQR3, SWAP70, JOSD1, RALGAPB, TBC1D15, ANAPC4, MAP7D2, CERK, CD300A, NKTR, PPP3CC, TCF4, FAT2, TECPR1, METTL24, RIC3, TCERG1, KRTAP10-9, ACADVL, CHD3, ELF3, FER, WAC, CTSK, WT1, ITGAV, ZNF571, MSX2, DDX46, CDH24, ZNF717, CAMSAP2, TTC3, HERC1, NEURL2, SLC25A52, GNB4, FADD, SCIN, TPX2, FXR2, RABL6, FTCD, VAMP1, COPS2, HIGD2A, CCNK, RERE, PRKCE, CRIPT, BCL7C, SUZ12, SEC22A, GTF2IRD2B, CUL2, DYNAP, CDK2, TIGD7, OBI1, CBLN3, MSX1, IGFBP7, CFTR, FAM177B, CDKL3, ANXA7, SHB, EVI2A, POLD3, BABAM2, LRRIQ3, CRYZ, HEPACAM, TRIM72, STIL, NAMPT, LARP7, ACTN4, CMAS, RGPD4, NKAIN4, TBKBP1, HECA, CASP5, STK4, BID, MAP3K4, C2CD5, HNRNPUL2, OR4F5, SRSF1, LGALS2, CLEC4C, SIVA1, POLR2D, RFX7, SUGP1, RPL18, TREH, TAS1R3, MFAP1, ZMYM6, SULT1C3, CLSTN2, ZSWIM8, DCHS1, YTHDC1, SPAG4, TOP1, TKTL1, GSK3B, ZFHX3, PRPF40A, ARID1A, SAAL1, STIP1, TLR9, ACSS3, CD58, TFDP2, ATAD5, ATPSCKMT, MYCN, NBEA, ARHGEF6, JMJD1C, FGFBP1, CELA1, CBFB, ABCA10, TNFSF13, TAF3, OTOGL, PXMP2, SLC25A51, NIT1, AXIN1, FAM153A, CDC25A, POGLUT1, SBNO1, PRPF38B, CERS3, SFPQ, PLCL1, NEU2, ZNF513, IL6ST, TMEM121B, GRXCR1, CASP8, RIC8B, ALG12, TFG, ZNF365, TM9SF3, DPY19L4, UGT2A2, GRPEL2, HNRNPH2, CSNK1G1, CCAR1, ATF5, ARID4A, MFSD12, UPF3B, CDH7, MAP4K4, HERC4, ATG4A, TBC1D19, TET2, GAPVD1, TLE1, MICU3, PRDX6, ADAM33, ADAMTSL4, ID3, CHD2, TRDN, DOCK6, TRAF4, CPA4, MAP4K3, RAB6A, TET3, KNL1, NIPBL, RTN4IP1, USP40, RPL5, DNMT3A, NQO1, TACR1, PKD2, CREBBP, RECK, NTRK2, EME2, ZNF492, CPEB2, DAAM1, IGFN1, TWIST1, GLG1, ITGA10, C1GALT1, CAPG, ZNF142, SDAD1, PDE6A, SNAPC1, BLTP3B, CAMTA2, PTK2, CNTLN, OGDH, FOSL2, PIGK, PAQR6, OR2T35, TAF15, SGMS2, ADPGK, YBX2, CNOT1, MICAL1, PROM1, NHSL3, IL25, TRIP13, NCOR2, MLH1, PEX13, CCDC30, MARCHF8, RNPEP, ZBTB44, ZNF768, TGFBR2, RHOXF2, KRT16, LARP1B, ZNF160, GAREM1, PRCC, IRF6, AMZ1, TRAF3, MVB12B, PRIM1, PHEX, SPG11, NOXA1, EPHA2, LARP1, EIF1, DLG1, CMTR2, IAH1, KRT222, HS6ST1, ATP8B4, KPNA3, SNAP29, MORC4, ARAF, MCRS1, BRMS1, INPP4A, LAMTOR4, SLC30A1, TBC1D12, SLC35F1, ARID4B, INTS4, PPP1R21, DDX4, HAS2, RASAL2, PNPLA7, ZFY, MMAA, DEFB113, NADSYN1, MSH3, HDLBP, BRWD1, SAMD4A, PSCA, RBX1, EPB41L4A, SOBP, USP29, NFE2, ATG14, SPTAN1, TBX3, HAPLN4, LIFR, ITFG1, ASH1L, CSNK1G3, CD2, RASSF7, CFAP47, EGFL6, TMEM165, PTH2R, PKP4, SIL1, GLT8D1, SPSB2, PADI2, UBR5, HNRNPA3, FBXL5, FAS, CCDC47, AMBRA1, LIMD2, NELL1, AMY2A, IFNGR1, FXR1, DEPDC5, CCND3, CEBPA, BICRA, SLC22A9, ZXDC, PRSS23, NAPEPLD, SNRPN, NEK9, SENP6, AGPAT2, HPR, PHC3, MLF1, G2E3, FOXD2, OR7C1, GABRG2, MIB1, PYCARD, SETD2, ACVR2A, TRABD, CABYR, PTPN5, CEP19, VPS51, PRKCD, MCPH1, FHIP2A, NLRC5, FZR1, GNG2, SEL1L, SMARCC2, COG8, GBGT1, UBXN11, DOCK11, TMCO6, KLHL31, HPS1, FUBP1, SLC7A13, AMOTL1, HECTD1, LRIG3, ACY1, ZRANB1, BMPR2, SPCS1, IGHMBP2, ANKIB1, DSEL, GPM6A, SELP, ING1, CDK17, VARS1, RBFOX2, NECAB1, ATP11C, TNPO1, CDC27, RBM26, SYNGAP1, SDC4, SPTSSB, BARHL2, RGS22, NPS, KAT6B, TSGA10, DNAJA3, RBBP6, BROX, ZMYM2, AMN, GPSM2, LAMA2, RNF103, TOP2B, KDELR3, CPEB4, FOXA1, IFNGR2, ADNP2, RMDN1, SRSF11, ETV3, WDR33, PTEN, AVPR1B, HSP90AB1, SESTD1, FHIP1B, USP22, ACBD4, IDH2, POLDIP3, EPHA5, ZFP62, ZFP36L1, IGDCC4, PRKAR1A, TRIM23, COL8A2, SMARCA4, CHPF2, MAZ, GNA13, WDR47, CCPG1, GTF3C6, CNIH1, ATAD2, HSDL1, SENP3, ADH5, MBD1, RTF2, MAP3K13, PPP1R13B, LRRC58, LIN28B, SIN3A, SPOCK3, SLC35B2, HOXB6, IK, KIF13A, TTPAL, TMEM44, ZFYVE9, KRTAP9-8, KDM3B, PSIP1, FBXO34, OTX2, SMC4, GOLGA2, CASZ1, GNRH2, ABTB1, HOXD8, THUMPD3, AQP2, TESMIN, ZNF658, SMAP2, TRAPPC8, APIP, TNFRSF18, ZNF222, KLRG1, GCC2, LAT, SMAD4, GGNBP2, ASPN, DYNC1LI2, ARHGAP21, CMPK1, TJP1, KL, RUNDC1, PAWR, SMG1, CDKN1B, NUP205, NDUFC2, CCDC148, ARMCX1, MAP3K1, ZFX, LCOR, AKR1C2, CSNK2A1, FUNDC1, SLK, COL17A1, KCNIP4, MARF1, CASKIN1, ATG5, ARRDC3, ATM, CYP8B1, USP6, AKAP9, MBD6, VEGFB, DUSP16, ARHGAP26, CTCF, NFKB2, PNISR, HLA-A, NFATC4, VEZF1, TIMM17B, KLC1, DALRD3, BAP1, PROSER1, ZNF395, IHO1, BCL9, TEAD2, KHSRP, ZBTB11, PDE3A, LETM2, FOXQ1, NRIP1, RAPGEF6, CHD8, TMEM70, SLC25A53, PHF14, ZNF654, CNKSR3, LHFPL3, DUSP6, AP1S1, FIP1L1, NUDT19, CR2, ZFAND1, RNF217, CDCP2, RB1, AMOT, SLC23A2, RBM15, IL32, ABHD16A, DOP1A, VIRMA, PCBP2, SMARCD2, ENO2, AGFG2, PSORS1C1, ZMYM4, MARCKSL1, PID1, NOTUM, RAB40C, PRKRA, SDC3, BIRC6, RC3H2, METTL1, SLC16A10, SENP7, PARD3, ANO3, WNT16, GOLGA4, TTYH1, PTPN12, ZNF440, METTL23, SMARCA1, LTBP3, CD164, VSTM2A, NELL2, MPZ, WWP1, CREB1, CC2D2B, CACNA1H, USP28, SAV1, M1AP, RAVER1, TM7SF3, MAST2, RBM11, RABEP2, MAP2K4, HMCN1, ZNF687, DNM1L, BCORL1, CTSF, KMT2D, ZNF319, PHF11, ACIN1, VPS52, PLEKHM3, SIGLEC15, VHL, KMT2A, CFHR4, NAA30, POTED, CTU2, BAZ2B, SMPD1, ANKRD44, NDUFA8, GIGYF2, CEP290, CHRDL1, NCAPH2, ARID2, TP53BP1, KLHL8, RPS6KA3, SCAMP3, PLK1, EIF2AK3, MYO6, IRS2, ZNF155, ELF1, ZNF292, BMP5, ZMYM1, MOSPD1, DBP, RUFY2, AP2A2, RXRB, GJB1, CHRNB2, EPS8, KRTAP21-2, CLSPN, PPP1R3D, SF1, DNASE2B, TNRC6B, CAPN7, HAUS8, PSKH1, TMED10, HNRNPAB, GPR174, TMTC3, UNC13C, ATL1, FAM53C, PCDH7, EML4, MXI1, DYRK1A, RAB22A, RNASEH2B, TOB1, NEURL1, ATOSB, KLHL41, PPP4R1, ACOT4, ITPR2, KMT2E, UBE2V1, ERRFI1, ARL6IP4, ZNF750, PIK3R3, ADAMTSL5, CCBE1, PKN2, PAN3, PLK2, CRISPLD1, MRTFB
Column: 41467_2020_18913_MOESM10_ESM.xlsx-Sheet1-Unnamed_1
Caption: Supplementary Data 8

Genes (327): WNT3A, MMP2, WNT2B, BCR, MSH2, VHL, PRKCB, FOS, CSF2RA, FGF7, FZD9, BIRC2, COL4A5, HHIP, DVL2, ETS1, APC2, FGF3, RUNX1, TCF7, FGF4, BID, WNT6, PIAS4, SUFU, DAPK3, IKBKB, EGLN3, FZD2, BMP4, LAMB1, PIAS1, E2F2, PIK3R2, STK4, ABL1, MTOR, FAS, COL4A3, CDH1, DVL3, AKT3, BCL2, MAX, FGF10, CBLB, GRB2, EP300, FGF5, FZD6, PML, MMP1, APC, WNT1, TPR, BCL2L1, CTNNA2, FGFR3, AXIN1, RASSF1, KIT, BIRC7, MAPK3, JUP, IKBKG, PPARG, FGF6, RARB, FGF17, PTCH2, LAMA5, BAX, RARA, TRAF1, RALBP1, PTK2, XIAP, NCOA4, LAMC1, WNT9A, SMO, RB1, TCF7L2, WNT8B, VEGFA, PLCG1, HSP90AA1, CRKL, EGF, IL6, CSF1R, BRCA2, CREBBP, CASP3, PTEN, EGLN1, CXCL8, ITGA2, PRKCG, SOS2, CDK4, CBL, PDGFA, EGFR, WNT16, CUL2, MDM2, TFG, CYCS, PAX8, CCNA1, NFKBIA, PTGS2, SOS1, CEBPA, NRAS, JAK1, ELOB, PIK3R5, MSH3, RBX1, ELOC, NTRK1, WNT10A, HDAC1, TGFB2, AXIN2, WNT4, CBLC, COL4A6, LAMA3, RASSF5, ITGA6, ACVR1C, GLI1, IGF1R, COL4A2, RAC1, TGFB1, ARNT, DAPK1, HRAS, MSH6, MAPK1, TRAF2, MECOM, BIRC3, LAMB2, HIF1A, SMAD4, FGF2, FGF18, TCF7L1, WNT2, STAT1, LEF1, FZD8, TGFB3, PPARD, ITGA3, DCC, FGF23, STK36, FGF16, E2F1, WNT7A, WNT5B, FLT3, RALA, CTBP2, PGF, JUN, FGF12, RALB, FZD4, MAP2K2, RAC2, ARAF, SPI1, SMAD2, GSK3B, CSF3R, ERBB2, CDKN2B, BMP2, FN1, MAPK8, GLI3, RELA, AKT2, PLD1, SKP2, EPAS1, TP53, FZD10, VEGFC, ITGA2B, CTNNB1, TGFA, ARNT2, KRAS, PIK3CD, MLH1, WNT10B, CCDC6, TRAF3, PIAS3, FGFR1, MET, CCNE2, RET, RXRB, PIK3CG, CASP8, TGFBR1, RALGDS, TRAF5, PLCG2, SLC2A1, PTCH1, PRKCA, PIAS2, ZBTB16, WNT8A, FASLG, CDKN1A, AKT1, PIK3R3, ACVR1B, STAT5B, FZD5, CCND1, RXRG, COL4A1, IGF1, LAMB4, RXRA, FZD3, NOS2, HDAC2, PIK3CA, GSTP1, COL4A4, MAPK9, LAMA1, KLK3, MAPK10, RAC3, CDC42, CKS2, FGF8, FGFR2, CDKN2A, VEGFB, WNT7B, PDGFRB, FGF9, RAF1, CDK2, LAMA2, AR, CDK6, FGF11, STAT3, HGF, FZD1, VEGFD, STAT5A, CCNE1, LAMC2, RHOA, BAD, FGF19, FLT3LG, PIK3R1, FGF21, BIRC5, WNT5A, MAP2K1, TRAF6, FGF1, CKS1B, NFKB2, CHUK, FOXO1, APPL1, DVL1, MITF, ITGB1, CTNNA3, FADD, NFKB1, MMP9, HSP90B1, TGFBR2, ITGAV, GLI2, TPM3, LAMC3, FGF13, PDGFRA, BRAF, FGF22, RAD51, MYC, CTNNA1, CDKN1B, WNT9B, RUNX1T1, SHH, EGLN2, FGF14, DAPK2, LAMB3, CASP9, PIK3CB, KITLG, FZD7, FH, E2F3, CTBP1, CRK, PDGFB, WNT11, TRAF4, LAMA4, FGF20
Column: 41467_2020_18913_MOESM10_ESM.xlsx-Sheet1-Unnamed_3
Caption: Supplementary Data 8

Paper: PMC7641226
